Paper: PMC3724882
Source: Rummagene, which extracts columns of genes from supplementary tables. Genes are given as human symbols even where the study used another organism, and not in the table's order.

Column: pone.0069101.nxml--Unnamed_0
Caption: Intron-spanning primer sets were constructed for key osteoblastogenic and osteoclastogenic regulatory genes and markers (**Table 2)**  Primers used in PCR assays to detect key osteoblastogenic and osteoclastogenic regulatory genes and markersOPGRANKLOsteocalcinOsterixALPBMP2BMP3BMP4BMP6BMP7ALK2ALK3ALK6BMPRIIRunx2
Genes (10): ACVR1, BMP2, BMP3, BMP4, BMP6, BMP7, BMPR1A, BMPR1B, TNFRSF11B, TNFSF11
